Paper: PMC12298044
Source: Rummagene, which extracts columns of genes from supplementary tables. Genes are given as human symbols even where the study used another organism, and not in the table's order.

Column: 13046_2025_3479_MOESM5_ESM.xlsx-Supplementary_table_1-Unnamed_1
Genes (98): ABCC4, ADGRF5, AGT, ALOX15B, ALPL, ANKRD29, APOD, B3GNT7, BAMBI, BMP3, BRINP1, C1orf21, C2, C4BPB, CA2, CAMK1D, CEACAM5, CES1, CHST2, CISH, CLDN10, CLDN2, CLDN6, CLIC5, CLU, COL1A1, CPPED1, CTSE, CYP7B1, CYS1, DUSP1, ECEL1, ECM1, EMP2, GDF15, GLB1L3, GPR171, GPR27, HABP2, HHLA2, HMGCS2, ILDR2, INPP4B, IRX1, KLB, KLK11, KRT23, LAMP3, LPCAT1, LRP3, LRRC31, LRRK2, LRRN1, MET, MLPH, MUC4, MYO3B, NEDD4L, NELL1, NMU, NNMT, NPY, NUPR1, OLFML3, P3H2, PCSK1N, PCSK6, PGGHG, PI15, PLTP, PTPN13, RAMP1, RASD1, RHOBTB2, RIC3, SCN9A, SFTPB, SFTPC, SLC17A9, SLC1A1, SLC6A3, SORCS2, SPP1, SULT1B1, SULT1E1, SYBU, SYT8, TDRD9, TF, TFF3, TIMD4, TMEM200B, TOB1, TSPAN8, TTR, TXNDC11, VSTM2L, ZBTB16

Column: 13046_2025_3479_MOESM5_ESM.xlsx-Supplementary_table_1-Unnamed_2
Genes (99): ABCC4, ADGRF5, AGT, ALOX15B, ALPL, ANKRD29, APOD, B3GNT7, BAMBI, BMP3, BRINP1, C1orf21, C2, C4BPB, CA2, CAMK1D, CEACAM5, CES1, CHST2, CISH, CLDN10, CLDN2, CLDN6, CLIC5, CLU, COL1A1, CPPED1, CTSE, CYP7B1, CYS1, DUSP1, ECEL1, ECM1, EMP2, GDF15, GLB1L3, GPR171, GPR27, HABP2, HHLA2, HMGCS2, ILDR2, INPP4B, IRX1, KLB, KLK11, KRT23, LAMP3, LPCAT1, LRP3, LRRC31, LRRK2, LRRN1, MET, MLPH, MUC4, MYO3B, NEDD4L, NELL1, NMU, NNMT, NPY, NUPR1, OLFML3, P3H2, PCSK1N, PCSK6, PGGHG, PI15, PLTP, PTPN13, RAMP1, RASD1, RHOBTB2, RIC3, SCN9A, SFTPB, SFTPC, SLC17A9, SLC1A1, SLC6A3, SORCS2, SPP1, SULT1B1, SULT1E1, SYBU, SYT8, TDRD9, TF, TFF3, TIMD4, TMEM200B, TOB1, TSPAN8, TTR, TXNDC11, VSTM2L, ZBTB16, ZNF117
